Source: Rummagene, which extracts columns of genes from supplementary tables. Genes are given as human symbols even where the study used another organism, and not in the table's order.

Genes (133): ARNT, ATF2, ATF4, ATF5, BRF1, CD59, CEBPZ, CHD1, CHD2, CREB3, CREB3L2, CREB5, CREM, E2F3, EGR1, EGR2, ELF1, ELF2, ELF4, ELK1, ETS1, ETV5, FOS, FOSL2, FOXC1, FOXF1, FOXJ2, FOXO1, GABPA, GATA2, GATA6, GLIS2, GTF2F1, HCFC1, HES4, HINFP, HIVEP1, HIVEP2, HLX, HMGN3, HNRNPH3, HOXA7, HOXB6, HOXB7, HOXD9, HSF2, IRF1, IRF7, IRF9, JDP2, KLF10, KLF13, KLF2, LHX6, MAX, MAZ, MECOM, MECP2, MEF2C, MEF2D, MEIS1, MEIS2, METTL14, MNT, MSI2, MSX1, MTA3, MXI1, MYC, MYEF2, NFAT5, NFATC1, NFE2L3, NFIC, NR1H3, NR2F1, NR2F6, NR5A2, PBX3, PDS5A, PKNOX1, PLAGL1, POLE4, POLR2A, PPARG, RARG, RB1, RBBP5, RBPJ, REL, RFX5, RFXAP, RORA, RREB1, SAP30, SIN3A, SMAD1, SMARCA4, SNAI2, SOX17, SOX4, SP1, SREBF2, STAT1, STAT3, STAT5A, STAT6, TAL1, TBX3, TCF12, TCF4, TEAD2, TEAD4, TFDP1, THRA, TRIM28, UBTF, ZBTB17, ZEB1, ZMIZ1, ZNF143, ZNF217, ZNF274, ZNF281, ZNF335, ZNF467, ZNF500, ZNF566, ZNF672, ZNF677, ZNF721, ZNF768, ZNF84
Column: 41422_2020_355_MOESM20_ESM.xlsx-Endothelial_cell-TF_name
Caption: genes differentially expressed between tumor and normal tissue (Supplementary information, Fig. S2g and Table **S7**)  Table S8

Genes (121): ARID5A, ATF4, ATF7, BACH1, BCL3, BCL6, BCLAF1, BHLHE40, BRF1, BRF2, CEBPD, CREB3L2, CREB5, E2F4, E4F1, EBF1, EGR1, EGR2, EGR3, ELF2, ELF3, ELF4, ELK1, ELK3, ELK4, ESRRA, ETS2, ETV5, FLI1, FOSL1, FOSL2, FOXF1, FOXJ2, GATA2, GATA6, GLIS2, GTF2B, H2BC21, HDAC2, HIC1, HINFP, HIVEP1, HIVEP2, HLX, HMBOX1, HOXA10, HOXA5, HOXB2, HOXB6, HOXB7, HOXD9, HTATIP2, IRF1, IRF2, IRF7, JDP2, JUNB, KAT2A, KDM5A, KLF10, MAFB, MAFF, MEF2C, MEF2D, MEIS2, MYC, NFATC1, NFE2L2, NFE2L3, NFIL3, NFKB1, NFKB2, NFYC, NR1H3, NR2F1, NR2F6, NR3C1, NR5A2, PDS5A, PLAGL1, PML, POLE4, POLR2A, PRDM1, PSMD12, RARG, REL, RELA, RELB, RFXAP, RREB1, RXRA, RXRB, SMAD9, SMARCA4, SNAI2, SOX17, SOX4, SOX7, SP2, STAT1, STAT5A, TAF1, TAF7, TAL1, TBP, TBX3, TCF12, TCF4, TCF7, THAP1, UBB, USF2, XBP1, ZBTB17, ZBTB7A, ZC3H11A, ZMIZ1, ZNF143, ZNF189, ZNF672
Column: 41422_2020_355_MOESM20_ESM.xlsx-capillary_EC-TF_name
Caption: genes differentially expressed between tumor and normal tissue (Supplementary information, Fig. S2g and Table **S7**)  Table S8

Genes (190): AR, ARID3A, ARNT, ATF1, ATF3, ATF5, ATF6, BACH1, BACH2, BCL3, BCL6, BHLHE22, CAT, CBFB, CEBPG, CEBPZ, CHD2, CIC, CREB3, CREB3L1, CREB3L2, CREM, DBP, DLX5, E2F6, EGR1, EGR2, EGR3, ELK3, EMX2, EPAS1, ETS1, ETS2, ETV3, ETV6, ETV7, FOSL1, FOSL2, FOXF1, FOXF2, FOXJ3, FOXN3, FOXO1, FOXO3, FOXP2, FOXP4, GABPA, GATA6, GLI2, GLI3, GTF3C2, HBP1, HCFC1, HDAC2, HIVEP1, HIVEP2, HLF, HLX, HMG20A, HOXA10, HOXA5, HOXA9, HOXB2, HOXB6, HOXC6, HOXC9, HSF1, HSF2, IRF3, JDP2, KLF13, KLF2, KLF3, KLF4, KLF5, LEF1, MAFB, MAFF, MAFG, MAFK, MAZ, MEF2C, MEF2D, MEIS1, MEIS3, MEOX2, MITF, MNT, MSC, MSX2, MTA3, MXI1, MYC, MZF1, NFATC1, NFATC4, NFIA, NFIC, NFIL3, NFIX, NPDC1, NR1D1, NR1H3, NR2C1, NR2C2, NR2F1, NR2F2, NR2F6, NR3C1, PBX1, PHF8, PKNOX1, PLAGL1, PML, POLR3A, PPARA, PPARG, PRDM1, PRRX1, PURA, RARA, RARB, RARG, RBBP5, RCOR1, REL, RFX3, RFXANK, RORB, RUNX2, RXRA, RXRB, SIN3A, SMAD9, SMARCA4, SMARCA5, SMARCC2, SMC3, SOX13, SOX15, SOX6, SP2, STAT1, STAT2, STAT3, STAT5A, STAT6, TAF1, TAF7, TBX2, TCF21, TCF4, TCF7L1, TEAD4, TEF, TFAP4, TFDP1, TFDP2, TFEB, TGIF2, THRA, TOB2, TP53, TRAF4, TWIST1, TWIST2, USF2, VEZF1, WT1, XRCC4, ZBTB17, ZBTB2, ZBTB7B, ZC3H11A, ZEB1, ZFP14, ZFX, ZMIZ1, ZNF133, ZNF160, ZNF189, ZNF217, ZNF232, ZNF236, ZNF274, ZNF281, ZNF326, ZNF524, ZNF71, ZNF76
Column: 41422_2020_355_MOESM20_ESM.xlsx-Fibroblast-TF_name
Caption: genes differentially expressed between tumor and normal tissue (Supplementary information, Fig. S2g and Table **S7**)  Table S8

Genes (126): ARID3A, ASCL2, ATF4, BATF, BATF3, BCL11A, BCL3, BHLHE41, BMAL1, BRF1, CD59, CEBPB, CEBPD, CEBPG, CIC, CREB3, CREB3L2, CREB5, CREM, CUX1, DEAF1, E2F4, EGR1, ELF1, ELF2, ELK3, ESRRA, ETS1, ETS2, ETV3, ETV5, ETV6, EZH2, FOS, FOSB, FOSL2, FOXJ3, FOXK2, FOXP1, HCFC1, HIF1A, HIVEP1, HIVEP2, HMGA1, HOXB2, HSF1, IKZF1, IRF1, IRF2, IRF4, IRF7, IRF8, IRF9, JDP2, JUNB, KDM4B, KDM5A, KLF11, KLF12, KLF13, KLF3, KLF6, KLF8, MAF, MAFB, MAFF, MAFK, MEF2A, MITF, MTA3, MYBL2, MYC, MZF1, NFATC1, NFATC2, NFE2L1, NFE2L2, NFIA, NFIL3, NFKB1, NFKB2, NR1H3, NR3C1, PBX3, PHF8, PML, POLR2A, POU2F1, PPARA, PRDM1, RAD21, REL, RELA, RELB, RFX5, RUNX2, RUNX3, RXRA, SNAI3, SPI1, SPIB, SREBF1, SRF, STAT5A, TAF1, TAF7, TBL1XR1, TCF4, TFAP4, TFEB, TFEC, TGIF1, THAP11, TRIM28, USF2, XBP1, ZBTB33, ZBTB7A, ZEB1, ZNF124, ZNF274, ZNF362, ZNF430, ZNF467, ZNF766, ZNF814
Column: 41422_2020_355_MOESM20_ESM.xlsx-Dendritic_cell-TF_name
Caption: genes differentially expressed between tumor and normal tissue (Supplementary information, Fig. S2g and Table **S7**)  Table S8

Genes (131): ATF2, ATF3, ATF4, ATF5, ATF6B, BACH1, BATF, BCL11A, BCL3, BCLAF1, BDP1, BHLHE41, CEBPB, CEBPD, CEBPZ, CHD2, CLOCK, CREB1, CREB3, CREB3L2, CREM, CUX1, DBP, DDIT3, E2F4, EBF1, EGR1, ELF1, ELK3, ELK4, ENO1, EP300, ETS1, ETS2, EZH2, FLI1, FOS, FOSB, FOSL2, FOXJ3, FOXO3, FOXP1, GABPB1, GMEB1, GTF2I, GTF3C2, HCFC1, HDAC2, HDAC6, HMGA1, HMGB3, IKZF1, IRF1, IRF3, IRF7, IRF8, IRF9, JUN, JUNB, JUND, KAT2A, KDM4B, KDM5A, KLF13, KLF4, KLF7, LYL1, MBD4, MEF2D, MGA, MLX, MXD4, MYC, NF1, NFATC2, NFE2L2, NFIC, NFKB1, NFYC, NR2F6, NR3C1, NUAK2, ODC1, PAX5, PML, POLE4, POLR2A, POU2F2, PURA, RBBP5, REL, RELA, RELB, RUNX1, RUNX2, RXRB, SF1, SIRT6, SMARCA4, SMARCB1, SNAI3, SOX4, SP3, SPI1, SPIB, SREBF2, STAT1, STAT2, STAT6, TAF7, TCF12, TCF4, TFDP1, TFEB, TFEC, TFF3, TGIF1, THAP1, TRIM28, TRIM69, UQCRB, USF2, XBP1, YY1, ZBTB17, ZBTB25, ZBTB7A, ZNF217, ZNF274, ZNF580, ZNF84
Column: 41422_2020_355_MOESM20_ESM.xlsx-B-cell-TF_name
Caption: genes differentially expressed between tumor and normal tissue (Supplementary information, Fig. S2g and Table **S7**)  Table S8

Genes (109): AHCTF1, AHR, ATF2, BACH1, BATF, BCL3, BMAL1, BPTF, CD59, CEBPD, CEBPG, CIC, CREB3, CREB3L2, CUX1, DBP, E2F3, E2F4, EGR1, EGR2, ELF2, ELK3, ELK4, EOMES, EP300, ETV6, ETV7, FLI1, FOS, FOSL2, FOXK1, FOXN2, FOXO1, FOXP1, FOXP3, GABPA, GATA3, HDAC2, HIF1A, HINFP, HIVEP3, HMGB3, HMGN3, HOXB2, IKZF2, IRF1, IRF2, IRF3, IRF7, IRF8, IRF9, JUNB, KLF10, KLF13, KLF3, KLF6, KLF9, LEF1, MAF, MYBL1, MZF1, NFAT5, NFATC1, NFATC2, NFKB1, NFKB2, NR3C1, POLE3, PRDM1, PSMD12, RBPJ, REL, RELA, RELB, RFX5, RORA, RUNX2, RUNX3, RXRB, SFPQ, SMARCC2, SOX4, SP3, SP4, SPI1, SREBF2, STAT1, STAT2, STAT3, STAT5A, STAT5B, TBX21, TCF7, TFDP2, TFF3, THAP1, TP53, TRIM69, UBP1, UBTF, UQCRB, XBP1, XPA, ZBTB7B, ZEB1, ZNF143, ZNF44, ZNF544, ZNF562
Column: 41422_2020_355_MOESM20_ESM.xlsx-T-NK-cell-TF_name
Caption: genes differentially expressed between tumor and normal tissue (Supplementary information, Fig. S2g and Table **S7**)  Table S8

Genes (54): ATF4, BACH1, BATF, BCL3, BCLAF1, BHLHE40, BPTF, CEBPG, CREBL2, CREM, ELK4, ERG, ETS2, ETV6, ETV7, FOSB, GATA2, H2BC21, HIF1A, HOXB2, HSF1, IRF1, IRF2, JUN, JUNB, JUND, KLF2, KLF4, KLF6, KLF9, MAFF, MAX, MEF2A, MGA, MITF, NFE2L2, NFE2L3, NFKB1, NFKB2, NFYB, PBX1, PBX3, POLR2A, RAB14, REL, RELB, RUNX1, SPI1, STAT1, TAF7, UBTF, YY1, ZNF143, ZNF444
Column: 41422_2020_355_MOESM20_ESM.xlsx-Mast_cell-TF_name
Caption: genes differentially expressed between tumor and normal tissue (Supplementary information, Fig. S2g and Table **S7**)  Table S8

Genes (177): ARNT, ATF1, ATF2, ATF4, ATF5, ATF6, BACH1, BATF3, BBX, BCL3, BCL6, BCLAF1, CD59, CEBPD, CLOCK, CPSF4, CREB1, CREB3, CREB3L2, CREB5, CTCF, CUX1, DBP, E2F4, EGR1, ELF1, ELF2, ELF4, ELK3, ELK4, ERF, ESRRA, ETS1, FLI1, FOS, FOSL2, FOXJ2, FOXK1, FOXK2, FOXO1, FOXO3, FOXP1, GABPA, GABPB1, GMEB1, GTF2B, GTF2F1, GTF3C2, HES1, HES2, HIF1A, HIVEP1, HIVEP3, HMGA1, IKZF1, IRF2, IRF3, IRF9, JAZF1, JUN, JUNB, KDM5A, KDM5B, KLF10, KLF13, KLF16, KLF2, KLF3, KLF4, KLF7, MAF, MAFB, MAFF, MAFK, MBD1, MEF2A, MEF2D, METTL14, MGA, MITF, MLX, MLXIP, MXD4, MXI1, MYC, NFATC1, NFATC3, NFE2L1, NFE2L2, NFE2L3, NFIA, NFIL3, NFKB1, NFKB2, NFYA, NFYB, NR1D2, NR2C1, PAX8, PBX3, PHF8, PML, POLE3, POU2F1, POU2F2, PPARA, PPARG, PRDM1, PSMD12, RARA, RBBP5, RBPJ, RCOR1, REL, RELB, REST, RFX2, RFX5, RREB1, RUNX2, RUNX3, SAP30, SATB1, SETDB1, SIN3A, SMARCA4, SMARCC2, SNAI1, SNAI3, SOX4, SP1, SP3, SPI1, SPR, SREBF1, SRF, STAT2, STAT3, STAT5B, TAF1, TAF7, TBL1XR1, TBP, TCF12, TCF3, TCF7L2, TFCP2, TFEB, TFEC, TFF3, TGIF1, THAP1, THRA, TRIM28, UBTF, VEZF1, XRCC4, YY1, ZBTB17, ZBTB33, ZBTB7A, ZBTB7B, ZC3H11A, ZMIZ1, ZNF121, ZNF136, ZNF143, ZNF189, ZNF226, ZNF263, ZNF274, ZNF358, ZNF384, ZNF426, ZNF672, ZNF768, ZNF787
Column: 41422_2020_355_MOESM20_ESM.xlsx-Myeloid-TF_name
Caption: genes differentially expressed between tumor and normal tissue (Supplementary information, Fig. S2g and Table **S7**)  Table S8

Genes (195): ABI3BP, ACE, ACKR1, ADAMTS1, ADGRF5, ADGRG3, ADGRG6, ADRB1, AKAP12, ANGPTL2, APOC1, ARL15, ARL4A, ARRDC2, ATP5F1E, BGN, BMX, BTNL9, C7, CA2, CA4, CALM1, CCL14, CCL21, CCL23, CD14, CD36, CD82, CDH13, CFH, CHRDL1, CLDN10, CLU, COL15A1, COL4A1, COL4A2, COL8A1, COLEC12, CPE, CX3CL1, CXCL12, DEPP1, DKK2, DOCK5, DSP, DUSP23, EDNRB, EFEMP1, EFNA5, EFNB1, EFNB2, ELN, ENPP2, ESM1, FAM107A, FBLIM1, FBLN2, FBLN5, FCN3, FLT1, FN1, FXYD6, GABRD, GJA4, GJA5, GNG2, GPIHBP1, GPX3, GUCY1A1, GYPC, HEY1, HLA-DPA1, HLA-DQA1, HLA-DQB1, HLA-DRA, HLA-DRB1, HPGD, HSPG2, HTRA1, IFNGR1, IGF1, IGF2, IGFBP3, IL1R1, IL33, IL33R, IL7R, INSR, IVNS1ABP, JAG1, KBTBD11, KCNE3, KCTD12, KDR, LAMA4, LBH, LGALS1, LIMS1, LRRC1, LTBP4, LYVE1, LYZ, MAF, MCAM, MECOM, MGP, MMRN1, MPP7, MRC1, MT1E, MT1M, MYO1B, NID1, NID2, NNMT, NPC2, NR2F1, NR2F2, NTS, PARD6G, PCDH12, PCSK5, PDPN, PGF, PLLP, PLPP1, PLVAP, PMEPA1, POSTN, PPFIBP1, PRCP, PROX1, PRX, PTPRE, PTX3, PXDN, RAB3C, RBP1, RELN, RGCC, RGS3, RPL11, RPL12, RPL13, RPL26, RPL3, RPL32, RPL34, RPL7, RPS14, RPS19, RPS2, RPS23, RPS27A, RPS3, RPS4X, RPS6, RPS8, RPS9, S100A4, SCN3B, SELP, SEMA3A, SEMA3D, SEMA3G, SERPINE2, SGK1, SLC14A1, SLC6A4, SLCO4A1, SOX17, SPARC, SPRY4, SRGN, SRP14, STAB2, STON2, SULF1, SYNJ2, TBX1, TCIM, TFF3, TFPI, THY1, TIMP3, TMEM100, TNFRSF4, TP53I11, TPD52L1, TSPAN2, TSPAN5, UNC5B, VIPR1, VWA1, ZNF385D
Column: 41422_2020_355_MOESM17_ESM.xlsx-Endothelial-gene
Caption: for each cancer type separately, both in tumor versus normal tissue (Supplementary information, Table **S4**)  Table S5

Genes (176): ABLIM3, ACE, ADIRF, ADM, AKAP12, ANGPT2, ANGPTL4, ANXA1, ANXA3, APOC1, APOD, APOE, APOLD1, APP, AQP1, AQP7, ARID5A, ARID5B, ARRDC3, B3GALNT1, BIRC3, BTNL9, CA4, CADM2, CCL2, CD300LG, CD34, CD36, CD83, CD93, CDA, CDKN1A, CFD, CFH, CFI, CLEC2B, CNN3, COL15A1, CRHBP, CSF3, CTNNBIP1, CXCL12, CYP3A5, DCN, DEPP1, DIPK2B, DNAJC1, EDN1, EDNRB, EGR1, EMCN, EMP1, ETS2, EXPH5, FABP4, FABP5, FAM107A, FAM13C, FCN3, FHL1, FILIP1, FMO2, FRY, GADD45B, GASK1B, GJA1, GNAI1, GPIHBP1, GSN, HLA-DQA1, HLA-DRA, HLA-DRB1, HOXD8, HPGD, HRCT1, HSPG2, ICAM1, ICAM2, IGFBP7, IL32, IL33R, IL6, IL7R, INSR, ITGA3, ITPKC, LAMB1, LDLR, LEPR, LGALS1, LGALS3, LIFR, LIPE, LPL, LRRC32, LYVE1, MALL, MCOLN3, MGLL, MGST3, MPZL2, MT1A, MT1E, MT1M, MT1X, MT2A, NAMPT, NBL1, NCOA7, NFKBIA, NMT2, PHGR1, PLA2G2A, PLAGL1, PLAT, PLLP, PLVAP, PPARG, PPP1R14A, PPP1R15A, PRXL2A, PTPRB, RAB11A, RAMP3, RAPGEF4, RBP5, RBP7, RCSD1, RHOB, RNASE1, RND1, RPL10, RPL13, RPL21, RPL34, RPS2, RPS26, RPS28, S100A3, S100A4, S100A6, S100A9, SERPINB1, SERPINE1, SGK1, SLC2A3, SLC6A4, SLPI, SOCS3, SOD2, SOSTDC1, SOX7, SPRY1, TAGLN2, TBX2, TCIM, TFPI, TIMP1, TIMP4, TM4SF1, TM4SF18, TMEM100, TMEM88, TNFAIP3, TNFSF10, TRIM47, TSPAN12, TSPAN13, TUBA1A, VCAM1, VIM, VIPR1, VWA1, VWF, ZFP36, ZNF385D
Column: 41422_2020_355_MOESM17_ESM.xlsx-capillary_EC-gene
Caption: for each cancer type separately, both in tumor versus normal tissue (Supplementary information, Table **S4**)  Table S5

Genes (375): A2M, AADAC, ABCA8, ABL2, ACSM3, ACTA2, ACTG2, ADAM28, ADAMDEC1, ADAMTSL3, ADAP2, ADGRF5, ADGRL3, ADH1B, ADIRF, AEBP1, AGT, AKAP12, ALDH1A3, ALKAL2, ANGPT2, ANGPTL4, ANKRD28, ANTXR1, ANXA3, APLP2, APOD, APOE, APOLD1, ARHGAP15, ARHGDIB, ARX, ASPN, ATF3, ATP1B3, AVPI1, BCAM, BCHE, BEX3, BGN, BMP4, BMP5, BST2, C12orf75, C19orf33, C1QTNF3, C1R, C3, C7, CALB2, CASQ2, CAV1, CAV2, CCDC102B, CCDC80, CCL11, CCL13, CCL2, CCL8, CCN1, CCN5, CD22, CD36, CDH11, CDH6, CEBPD, CFD, CFI, CHODL, CIRBP, CLDN1, CLDN15, CLIC5, CLU, CMIP, CNN1, COL10A1, COL11A1, COL12A1, COL18A1, COL1A1, COL1A2, COL3A1, COL4A1, COL4A2, COL5A1, COL5A2, COL5A3, COL6A3, COL8A1, COMP, COX4I2, COXFA4L2, CP, CPXM1, CRABP2, CREM, CRIP2, CRYAB, CSRP1, CSRP2, CTHRC1, CTSB, CTSC, CTSK, CXADR, CXCL1, CXCL12, CXCL14, CXCR4, CYGB, DCBLD2, DCN, DDHD1, DES, DLK1, DLL1, DMKN, DPT, DPYS, DRC9, DSTN, ECEL1, ECRG4, EDIL3, EDNRB, EEF1A1, EFEMP1, EGFL6, EIF4A2, EMID1, ENHO, EPS8, ERRFI1, ESAM, ETS2, EZR, F2R, F3, FABP5, FAM162B, FAP, FBLN1, FBLN2, FBLN5, FBN1, FHL2, FHL5, FLNA, FN1, FNDC1, FOXF1, FSTL1, GADD45G, GAS1, GATM, GJA4, GJB2, GJC1, GPC3, GPNMB, GPX3, GREB1, GSN, GSTM5, GUCY1A1, GUCY1A2, H3-3A, HAPLN1, HERPUD1, HIGD1B, HMGN2, HNRNPA1, HOPX, HP, HS3ST1, HSD17B2, HSP90AB1, IGF1, IGFBP2, IGFBP5, IGFBP6, IGFBP7, IL18, IL6ST, INHBA, INSC, ITGA1, ITLN1, ITM2A, JAM2, KCNA5, KCNJ8, KCNMB1, KCNN3, KLF6, KLHDC8A, KLK11, KRT18, KRT19, KRT8, LHFPL6, LMOD1, LSP1, LTBP4, LUM, LXN, LY6H, MAG, MARCKS, MARCKSL1, MATN2, MBP, MCAM, MDK, MEF2C, MEST, MFAP4, MFAP5, MGP, MGST1, MMP11, MMP14, MSLN, MST1, MT1E, MXRA5, MYH11, MYL9, MYLK, MYO1B, NFATC2, NFIA, NNMT, NOTCH3, NR2F2, NR4A2, NRG1, NRGN, NSG1, NTRK2, NTRK3, OGN, OSR1, P2RY1, P4HB, PCOLCE2, PCSK6, PDE10A, PDGFD, PDGFRA, PDGFRB, PDLIM1, PDZK1IP1, PEG3, PI16, PID1, PITX1, PLA2G2A, PLAC9, PLAT, PLAU, PLN, PLPP3, PLXDC1, PODXL, POSTN, PPP1R14A, PRELP, PRG4, PROCR, PRPS2, PTCH1, PTGDS, PTGIS, PTN, PTP4A3, PTPRE, PWWP3B, RAB31, RAB3A, RAMP1, RARRES1, RASL11B, RBBP7, RBP1, RCAN2, RCN3, RERGL, RGS10, RGS4, RGS5, RNASE1, RND3, RPL17, RPL39, RPL41, RPS26, RSL1D1, S100A10, S100A4, SAT1, SBSPON, SCARA5, SCN7A, SCUBE2, SDC2, SELENOK, SERINC5, SERPINE1, SERPINF1, SERPINH1, SFRP1, SFRP2, SFRP4, SGO2, SH3BGRL, SIGLEC11, SLC12A8, SLC39A8, SLPI, SNCA, SNCG, SORBS2, SOX6, SPARC, SPARCL1, SPINT2, SPRR2F, SPRY1, SPRY2, SRPX, SSPN, ST13, STAR, STMN1, STMN2, SULF1, SVEP1, TAC1, TAC3, TAGLN, TCEAL4, TCF21, TCIM, TFPI2, TGFBI, THBS2, THBS4, THY1, TINAGL1, TM4SF1, TM7SF2, TMEM119, TMEM176A, TMEM176B, TNXB, TPD52L1, TPM1, TPM2, TRPA1, TSC22D1, TSHZ2, UACA, UPK3B, VCAN, VSTM2A, VTN, WFIKKN2, WNT2B, WNT5A, WT1, ZFAND5, ZNF331, ZNF593
Column: 41422_2020_355_MOESM17_ESM.xlsx-Fibroblast-gene
Caption: for each cancer type separately, both in tumor versus normal tissue (Supplementary information, Table **S4**)  Table S5

Genes (195): ABI3, ACTR3, AIF1, ANXA1, ANXA6, AOC1, APP, ARHGDIB, ARPC5, BASP1, BATF3, BCL11A, BIRC3, BTG1, C12orf75, C1orf162, C1orf21, C1orf54, CA2, CADM1, CCDC50, CCL19, CCL22, CCND1, CCR7, CD14, CD163, CD164, CD1A, CD207, CDH17, CEBPD, CFLAR, CLEC10A, CLEC9A, CLIC3, CLN8, CLNK, COXFA4L3, CPNE3, CPVL, CSF1R, CSTA, CXCR3, CYB561A3, CYB5R3, DAPP1, DBN1, DERL3, DNASE1L3, DUSP4, EBI3, ENSA, ERICH1, ETS2, FCER1A, FCER1G, FCGBP, FCGR2A, FCGR2B, FKBP2, FNBP1, FPR1, FPR3, FSCN1, FUCA1, GADD45A, GDI2, GLUL, GNGT2, GPR157, GPR82, GPX4, GRSF1, GSN, GYPC, GZMB, HBEGF, HCK, HLA-DOB, HLA-DQB2, HPGDS, ICAM3, ID2, IDO1, IFITM2, IFITM3, IL18, IL1R2, IL22RA2, IL32, IL3RA, IRF4, IRF7, IRF8, ISCU, ITM2C, KCNMB1, KIF2A, LAD1, LAMP3, LAPTM5, LGALS2, LILRA4, LILRB3, LIMCH1, LRRC26, LST1, LTB, LY75, LYZ, MAFB, MAP1A, MAPKAPK2, MARCKS, MARCKSL1, MGLL, MNDA, MRC1, MS4A6A, MS4A7, MT2A, MZB1, NAAA, NCCRP1, NDRG2, NIBAN3, NRP2, NUB1, OLR1, PAK1, PARM1, PAXX, PKIB, PKM, PLAC8, PLAUR, PLCD1, PLD4, PLEK2, PLP2, PLXDC2, PPM1N, PPP1R14B, PPT1, PTCRA, PTGDS, RAB31, RAB32, RAB7B, RAB9A, RASSF4, RGCC, RGS10, RPS27L, RUBCN, RUBCNL, RUNX3, S100A4, S100B, SCT, SEC61B, SELL, SERPINA1, SGK1, SHTN1, SLAMF7, SLCO5A1, SMAGP, SMPD3, SNX22, SNX3, SPCS1, SPI1, SUSD3, TACSTD2, TAP1, TCF4, TIMP1, TLR2, TMEM14A, TMEM14C, TMEM176A, TNFAIP2, TPI1, TPM2, TSPAN13, TUBA1C, TXN, UGCG, VAC14, VASP, VSIG4, WDFY4, XCR1
Column: 41422_2020_355_MOESM17_ESM.xlsx-Dentritic_cell-gene
Caption: for each cancer type separately, both in tumor versus normal tissue (Supplementary information, Table **S4**)  Table S5

Genes (189): ABCB9, ACTB, ACTG1, ACTR3, ANKRD28, ANP32B, APOC1, ARHGAP24, ARHGDIB, ARL6IP5, ARPC1B, ARPC2, ARPC3, ATP5MG, BANK1, BASP1, BCL7A, BRSK1, BTF3, BTG1, BTLA, C1orf162, CADM1, CALM2, CAV1, CCND2, CCPG1, CCR10, CCR7, CD200, CD22, CD37, CD38, CD52, CD53, CD59, CD63, CD69, CD72, CD74, CD79A, CD79B, CD83, CD99, CEP128, CFL1, CIBAR2, CLEC2D, CORO1A, COTL1, CPEB4, CREB3L2, CST3, CTSD, CXCR4, DDX5, DERL3, DNAJB9, DNAJC3, EEF1B2, ERLEC1, ERN1, FCER2, FCMR, FKBP11, FKBP2, FNDC3A, FOXP1, GAPDH, GAS6, GNLY, GPR183, H1-10, H1-2, H3-3A, H3-3B, HERPUD1, HLA-A, HLA-DMA, HLA-DMB, HLA-DPA1, HLA-DPB1, HLA-DQA1, HLA-DQB1, HLA-DRA, HLA-DRB1, HLA-E, HMCES, HMGA1, HMGB1, HMGN1, HMGN2, HNRNPA1, HSP90B1, HSPA5, HVCN1, IFI6, IFITM3, IL32, IL4R, IRAG2, ITM2C, JCHAIN, JSRP1, JUN, JUNB, LAPTM5, LCP1, LIMD2, LMAN1, LTB, LY86, LY9, MANF, MARCHF1, MARCKSL1, MS4A1, MT2A, MYL12A, MZB1, NAP1L1, NCF1, NEIL1, NKG7, NOP53, NPM1, NR4A2, NUCB2, OAZ1, PABPC4, PDIA4, PDK1, PECAM1, PFDN5, PFN1, PHGR1, PIM2, PPIA, PRDM1, PRDX1, PRDX4, PTP4A3, RAN, REL, RFTN1, RGS13, RGS2, RHOH, RPN1, RPSA, RRBP1, S100A9, SAT1, SDC1, SDF2L1, SEC11C, SEL1L, SELENOS, SELL, SERF2, SERPINA9, SESN1, SH3BGRL3, SLAMF7, SLC25A5, SMIM14, SPAG4, SPCS2, SPCS3, SRSF5, SSR3, SSR4, STAG3, TCF4, TCL1A, TGIF1, TIMP1, TNFRSF17, TNFRSF18, TOMM7, TRIB1, TXNIP, UBE2J1, UCP2, VPREB3, XBP1, YBX3, ZBP1, ZBTB16
Column: 41422_2020_355_MOESM17_ESM.xlsx-B-cell-gene
Caption: for each cancer type separately, both in tumor versus normal tissue (Supplementary information, Table **S4**)  Table S5

Genes (271): ACP5, ADAM19, ADGRG1, ADGRG3, ADRB2, AKR1C3, ALOX5AP, ANKRD28, ANXA1, AOAH, APMAP, AREG, ARID5B, ARMH1, ATP2B1, BATF, BIN2, BIRC3, BTLA, C12orf75, C1orf21, CAPG, CAPN12, CARD16, CCL3, CCL3L3, CCL4, CCL4L2, CCL5, CCR7, CD160, CD200, CD247, CD27, CD3D, CD40LG, CD52, CD6, CD63, CD69, CD7, CD74, CD84, CD8A, CD8B, CH25H, CHN1, CKLF, CLDND1, CLIC3, CLU, CMC1, CMTM8, CORO1B, CPM, CREM, CRIP1, CRTAM, CST7, CTLA4, CTSC, CTSH, CTSW, CUL9, CX3CR1, CXCL13, CXCR6, CXXC5, CYSLTR1, DNPH1, DTHD1, DUSP2, EEF1A1, EEF1B2, EEF2, EFHD2, EIF3E, EML4, ENTPD1, EOMES, F2R, F5, FANK1, FBLN7, FBXO32, FCER1G, FCGR3A, FCRL6, FGFBP2, FGR, FKBP11, FKBP5, FLNA, FOS, FOXP3, FRMD4B, FXYD5, FYB1, GADD45A, GAPDH, GIMAP4, GIMAP7, GLUL, GNLY, GPR171, GPR183, GSTP1, GZMA, GZMB, GZMH, GZMK, GZMM, HAVCR2, HCST, HLA-DPA1, HLA-DPB1, HLA-DRA, HLA-DRB1, HOPX, HSPA1A, HSPB1, ICA1, ICOS, ID2, IFI6, IFNG, IGFBP7, IKZF2, IL1R2, IL2RA, IL2RB, IL32, IL6ST, IL7R, ISG15, ITGA1, ITGB2, ITM2A, ITM2C, JAML, JUNB, KIAA0319L, KIR2DL4, KLF2, KLF3, KLF6, KLRB1, KLRC1, KLRC2, KLRD1, KLRF1, KLRG1, KRT81, KRT86, LAG3, LAIR2, LAT2, LDHB, LDLRAP1, LEF1, LGALS1, LIMS1, LITAF, LMNA, LTB, LY6E, LY96, LYAR, MAGEH1, MAL, MATK, MCTP2, METTL8, MX1, MYADM, MYC, MYO1F, NCAM1, NCOR2, NCR3, NFKBIA, NIBAN1, NKG7, NMB, NOP53, NOSIP, NR3C1, NUDT16, PABPC1, PASK, PATL2, PDCD1, PERP, PGM2L1, PIK3R1, PIM2, PLAAT4, PLAC8, PLEK, PLIN2, PMAIP1, PRF1, PRSS23, PTGDS, PTGER4, PTP4A2, PYHIN1, RBPJ, RGS2, RNF19A, RORA, RPL22, RPL36A, RPL39, RPL4, RPLP0, RPS10, RPS21, RTKN2, S100A10, S100A11, S100A4, S1PR5, SAMD3, SARAF, SAT1, SELL, SERINC5, SESN1, SESN3, SH2D1A, SH2D1B, SIRPG, SLA, SMCO4, SOCS3, SPOCK2, SPON2, SPRY1, STING1, STK17A, STMN1, TBC1D4, TC2N, TCF7, THADA, TIGIT, TMEM123, TMIGD2, TNFAIP3, TNFRSF18, TNFRSF1B, TNFRSF4, TOX2, TPI1, TRABD2A, TRAT1, TSHZ2, TTC38, TXK, TXNIP, TYROBP, UGP2, VCAM1, VIM, XCL1, XCL2, ZEB2, ZFP36, ZFP36L2, ZNF683
Column: 41422_2020_355_MOESM17_ESM.xlsx-T-NK-cell-gene
Caption: for each cancer type separately, both in tumor versus normal tissue (Supplementary information, Table **S4**)  Table S5

Paper: PMC7608385 (part 1 of 2)
